Paper: PMC6220789
Gene lists read by software from the paper's tables and supplementary files (Rummagene). Names were converted to human gene symbols, whatever the organism studied; row order is not kept.

Column: AJH-93-1311-s002.docx-0-Analyte
Caption: CCL1, CCL4, CCL17, CCL22, CXCL10, CXCL13, IL‐10, IL‐16, MMP‐9, and TNFα. (Supporting Information Table **S2**)  Supplementary Table 2. Geometric mean analyte values in healthy volunteers and patients with iNHL  Click here for additional data file
Genes (8): CCL1 CCL17 CCL22 CCL4 CXCL10 CXCL13 IL10 MMP9

Column: AJH-93-1311-s001.docx-0-CCL1
Caption: analytes were evaluated using Luminex xMAP technology (Luminex Corp., Austin, TX) (Supporting Information Table **S1**)  Supplementary Table 1. Chemokines/cytokines/factors measured  Click here for additional data file
Genes (13): CCL11 CCL13 CCL15 CCL17 CCL26 CCL27 CCL3 CCL4 CCL5 CCL8 CX3CL1 CXCL1 CXCL10
